Gene lists read by software from the paper's tables and supplementary files (Rummagene). Names were converted to human gene symbols, whatever the organism studied; row order is not kept.

Genes (155): AKT1, AKT2, AKT3, BCL2L1, CBL, CBLB, CBLC, CCND1, CCND2, CCND3, CISH, CLCF1, CNTF, CNTFR, CREBBP, CRLF2, CSF2, CSF2RA, CSF2RB, CSF3, CSF3R, CSH1, CTF1, EP300, EPO, EPOR, GH1, GH2, GHR, GRB2, IFNA1, IFNA10, IFNA13, IFNA14, IFNA16, IFNA17, IFNA2, IFNA21, IFNA4, IFNA5, IFNA6, IFNA7, IFNA8, IFNAR1, IFNAR2, IFNB1, IFNE, IFNG, IFNGR1, IFNGR2, IFNK, IFNL1, IFNL2, IFNL3, IFNLR1, IFNW1, IL10, IL10RA, IL10RB, IL11, IL11RA, IL12A, IL12B, IL12RB1, IL12RB2, IL13, IL13RA1, IL13RA2, IL15, IL15RA, IL19, IL2, IL20, IL20RA, IL20RB, IL21, IL21R, IL22, IL22RA1, IL22RA2, IL23A, IL23R, IL24, IL26, IL2RA, IL2RB, IL2RG, IL3, IL3RA, IL4, IL4R, IL5, IL5RA, IL6, IL6R, IL6ST, IL7, IL7R, IL9, IL9R, IRF9, JAK1, JAK2, JAK3, LEP, LEPR, LIF, LIFR, MPL, MYC, OSM, OSMR, PIAS1, PIAS2, PIAS3, PIAS4, PIK3CA, PIK3CB, PIK3CD, PIK3CG, PIK3R1, PIK3R2, PIK3R3, PIK3R5, PIM1, PRL, PRLR, PTPN11, PTPN6, SOCS1, SOCS2, SOCS3, SOCS4, SOCS5, SOCS7, SOS1, SOS2, SPRED1, SPRED2, SPRY1, SPRY2, SPRY3, SPRY4, STAM, STAM2, STAT1, STAT2, STAT3, STAT4, STAT5A, STAT5B, STAT6, TPO, TSLP, TYK2
Column: elife-110635-supp1.xlsx-Supplementary_File_1A-JSP

Genes (51): AKT1, AKT2, BCL2L1, CBLB, CBLC, CCND1, CISH, CNTFR, CREBBP, CSF2RB, CSF3R, CTF1, EP300, EPO, GRB2, IFNAR1, IFNG, IFNGR2, IFNL1, IFNL2, IFNL3, IL12A, IL12RB2, IL13RA1, IL19, IL20, IL20RA, IL22RA2, IL24, IL2RA, IL6ST, PIAS2, PIAS3, PIAS4, PIK3CB, PIK3CG, PIK3R2, PIK3R3, PRLR, PTPN11, PTPN6, SOCS2, SOCS4, SOCS7, SPRED2, SPRY3, STAM, STAM2, STAT4, STAT5B, TYK2
Column: elife-110635-supp1.xlsx-Supplementary_File_1B-Tumor

Genes (42): AKT2, AKT3, CBL, CCND2, CLCF1, CREBBP, CSF3, EP300, GRB2, IL11, IL11RA, IL12A, IL20, IL23A, IL24, IL4R, IL6, IL6R, IL6ST, IRF9, JAK1, LIFR, MYC, PIAS1, PIAS2, PIK3CA, PIK3CD, PIK3R1, SOCS3, SOCS4, SOCS5, SOCS7, SOS2, SPRED1, SPRED2, SPRY1, SPRY2, SPRY4, STAM, STAT3, STAT4, TSLP
Column: elife-110635-supp1.xlsx-Supplementary_File_1B-Epi

Genes (25): AKT3, CLCF1, CSF2, EPOR, IFNG, IFNGR1, IFNL1, IL13, IL15, IL2, IL23A, IL5RA, IL7R, IRF9, LEPR, LIF, MYC, OSM, PIK3R1, SOCS3, SOCS5, SOS2, SPRY1, SPRY2, STAT4
Column: elife-110635-supp1.xlsx-Supplementary_File_1B-Tcell

Paper: PMC13661048
